Paper: PMC7788792
Source: Rummagene, which extracts columns of genes from supplementary tables. Genes are given as human symbols even where the study used another organism, and not in the table's order.

Column: 13020_2020_416_MOESM1_ESM.docx-1-gene_id_a
Caption: All the subjects, detailed in Additional file **1**  Additional file 1: Table S1. List of leukocytes and serum samples from the clinical participants. Table S2. List of the differentially expressed genes identified in blood leukocytes in PDHS. Table S3. List of the differentially expressed genes identified in blood leukocytes in PQDS. Table S4. List of the differentially expressed miRNAs in blood leukocytes in PDHS. Table S5. List of the differentially expressed miRNAs identified in blood leukocytes in PQDS. Table S6. List of the differentially expressed miRNAs in serums in PDHS. Table S7. List of the differentially expressed miRNAs in serum in PQDS. Table S8. The detailed interaction relationships among the PDHS-specific genes. Table S9. The detailed interaction relationships among the PQDS-specific genes. Table S10. The experimental evidences supporting the PDHS-specific miRNA-gene interaction pairs. Table S11. The experimental evidences supporting the PQDS-specific miRNA-gene interaction pairs. Table S12. The experimentally-supported direct targets of the exosome-contained has-miR-122-5p. Figure S1. Glutamatergic synapse pathway (hsa04724). Figure S2. Serotonergic/Dopaminergic synapse pathway (hsa04726). Figure S3. Dopaminergic synapse pathway (hsa04728). Figure S4. NOD-like receptor signaling pathway (hsa04621). Figure S5. ECM-receptor interaction (hsa04512). Figure S6. Cell adhesion molecules (CAMs) (hsa04514). Figure S7. MAPK signaling pathway (hsa04010). Figure S8. Th1 and Th2 cell differentiation (hsa04658). Figure S9. IL-17 signaling pathway (hsa04657). Figure S10. Th17 cell differentiation pathway (hsa04659). Figure S11. Cytokine-cytokine receptor interaction pathway (hsa04060). Figure S12. Arachidonic acid metabolism (hsa590). Figure S13. The network detailing the interaction relationships of the PDHS-specific genes in leukocytes. Figure S14. The network detailing the interaction relationships of the PQDS-specific genes in leukocytes
Genes (179): ABCA13 ACOT4 ACSBG1 ADAM23 ADAMTSL5 ADGRA3 AK5 AKAP3 ALPK2 APOBEC3H AQP1 ARG1 ARHGEF4 AZU1 BAAT BEGAIN BFSP1 BHLHA15 BPI BRSK1 C19orf33 C4orf50 CACHD1 CAMP CASP5 CCL3 CCL4L2 CD248 CEACAM6 CEACAM8 CFAP97D2 CHN1 CHST13 CNTNAP2 COL27A1 CORO2B CR2 CRYBG2 CTSG CXCL5 CYP27A1 CYP4F12 DAB2IP DCANP1 DEFA1 DEFA1B DEFA3 DNAJC6 DRC11 EDA EGR1 EGR3 EMILIN1 EML6 EPHX3 ESPN F2RL3 FAM229A FBLN2 FCRL5 FGF2 FIGN FLT4 FOSB FOXJ1 FSTL1 FXYD1 GATA6 GATM GJB6 GNAI1 GNAO1 GNG10 GOLGA6L10 GPAT2 GPM6A GPR20 HEY1 HIC1 IFI27 IFNG IGFBP2 IGFBP3 IGLL5 IL23R INHBB ISM1 JAKMIP1 KCNMB4 KIAA1217 KLHL14 LDB2 LGALS9B LRFN2 LRRN3 LTK MATN2 MET METTL24 MLF1 MPO MPPED2 MTCL1 MXRA8 MYL4 MYO18B N4BP3 NBEA NEFL NETO1 NICOL1 NLGN4Y NLRP14 NR4A2 NRCAM OCA2 OLFM4 OLR1 ORM1 OSM PARD6G PLGLB2 PMEPA1 PRR29 PTPRF PTPRK RAB5IF RBMS3 RCAN2 RDH14 REG4 RHD RMI2 RNF17 ROBO3 RPH3A SCN3A SCN8A SHANK1 SHISA2 SLC16A10 SLC18A1 SLC24A2 SLC4A10 SLX1B SMARCA1 SORCS3 SPTSSB STYK1 TARM1 TEAD3 TENM4 THBS1 TIMD4 TMEM160 TMEM178B TMEM220 TMEM255A TMIGD2 TNFRSF17 TNIP3 TRIB1 TRIM2 TTC24 TTC28 TXNRD3 ULBP3 VAMP7 VSTM4 VWDE WASF3 XKRX ZNF285 ZNF404 ZNF415 ZNF610 ZNF660 ZNF662 ZNF704

Column: 13020_2020_416_MOESM1_ESM.docx-2-gene_id_a
Genes (187): A1BG ABCG2 ACCSL ACSBG1 ADGRA3 AKAP17A AKAP6 AKR1C1 ALK ANO2 AREG ARMCX1 ARSJ ATG2A B4GALNT3 BAIAP3 BTNL9 CACNB2 CALD1 CAPN5 CAVIN2 CBS CCDC194 CCL23 CCL3 CCL4L2 CCNP CD300H CD300LD CD99 CFAP161 CFAP97D2 CHADL CHRNA2 CLBA1 CLEC4F CLVS1 CNTNAP2 COL10A1 COL13A1 COL26A1 COL27A1 COL4A2 COL4A4 COL5A3 CPXM1 CSF2RA CXCL5 CXCL6 CYP2E1 DAB2IP DCSTAMP DDTL DNAJB5 DRC11 EDA EGF EGR1 EGR3 EPS8 F2RL3 FGF2 FHL2 FIGN FKBP1B FLT4 FOS FOSB FOXD4L4 FSTL1 G0S2 GADD45G GJC2 GLIPR1L2 GP1BB GPC1 GPR157 GRHL1 HBG2 HIP1 HLA-DQB1 HLA-DRB5 HOXA9 IFT56 IL17RE IL23R INHBB JAG2 KIAA1217 KRT17 LMTK1 LTK MATN2 ME1 MEF2B MFSD2B MINDY4 MKI67 MMP1 MMRN1 MTCL3 MUC1 MXRA8 MYL4 MYOF MYRFL NAP1L3 NECTIN2 NEK2 NFIB NHSL1 NICOL1 NR4A2 NRGN NRXN1 OCA2 OR1J2 OR2W3 OR6N2 OSM PARD6G PCDHGB1 PCDHGC5 PCSK6 PDZK1 PDZK1IP1 PF4 PGRMC1 PHF24 PLA2G4B PLA2G4C PLAAT1 PLOD2 PODXL PROCR PROS1 PRR29 PTGES PTGES3L PTPRB PVALB RAB6C RARRES1 RBMS3 REEP1 RHD RNF222 ROR2 RORC RPP25 RPS16 SASH1 SCRN1 SEMA5A SH3BGRL2 SH3RF1 SKOR1 SLC24A3 SLC28A3 SLC47A1 SLC4A10 SOX5 SPACA6 SPP1 SPTB SPX TAS2R31 TBC1D3B TGFB1I1 THBS1 TLCD4 TMEM171 TMEM191B TMEM51 TMIGD3 TNFRSF13B TNFRSF17 TRIM73 TRPC6 VEPH1 VIL1 WASF3 WNT10A ZFP57 ZMAT4 ZNF556 ZNF704

Column: 13020_2020_416_MOESM1_ESM.docx-7-node1
Genes (49): ABCA13 ACOT4 ADAMTSL5 AQP1 ARG1 AZU1 BAAT BPI CAMP CEACAM8 CHN1 DEFA1 DEFA1B DEFA3 DNAJC6 EMILIN1 ESPN FBLN2 FOXJ1 GATM GNAI1 GNG10 GPR20 HEY1 IFNG IGFBP2 IGFBP3 IGLL5 LRFN2 LRRN3 MLF1 MPO MTCL1 NEFL NRCAM OLFM4 OLR1 ORM1 RCAN2 REG4 SCN8A SHANK1 SLC24A2 SLX1B TARM1 TNIP3 XKRX ZNF285 ZNF610

Column: 13020_2020_416_MOESM1_ESM.docx-7-node2
Genes (44): ADAM23 ARG1 ARHGEF4 AZU1 BAAT BPI CACHD1 CAMP CD248 CEACAM6 CEACAM8 CR2 CTSG CYP27A1 DEFA1B DEFA3 EML6 FOXJ1 GATA6 GNAI1 GNAO1 GNG10 GPM6A IFNG KCNMB4 LDB2 LRRN3 MLF1 MPO N4BP3 NRCAM OLFM4 OLR1 ORM1 RMI2 ROBO3 SCN3A SCN8A SHANK1 SLC24A2 SORCS3 TMEM220 TRIM2 VAMP7

Column: 13020_2020_416_MOESM1_ESM.docx-8-node1
Genes (52): ADORA3 AKAP17A ALK ANAPC1 AREG ARSJ CALD1 CCL23 COL10A1 COL13A1 COL26A1 COL4A2 COL4A4 CSF2RA CYP2E1 EGF EPS8 FHL2 FKBP1B FOS GPC1 HIP1 HLA-DRB5 IL17RE JAG2 KRT17 MKI67 MMP1 MMRN1 MTCL3 MUC1 MYRFL NEK2 NRGN NRXN1 PDZK1 PF4 PLA2G4C PLOD2 PODXL PROS1 PTPRB REEP1 RNF222 RPP25 SLC47A1 SOX5 SPP1 TAS2R31 TBC1D3B TGFB1I1 TMEM171

Column: 13020_2020_416_MOESM1_ESM.docx-8-node2
Genes (52): A1BG ABCG2 ADORA3 AKAP17A AKAP6 AKR1C1 ANAPC1 ANO2 CALD1 CD99 COL10A1 COL26A1 COL4A2 COL4A4 COL5A3 CXCL6 CYP2E1 DCSTAMP DNAJB5 EGF FOS GPC1 HBG2 HLA-DQB1 HOXA9 KRT17 MMP1 NECTIN2 NEK2 NFIB OR1J2 OR2W3 OR6N2 PDZK1 PDZK1IP1 PF4 PGRMC1 PLA2G4B PLOD2 PROCR PROS1 PTPRB PVALB RAB6C RORC RPS16 SASH1 SEMA5A SH3RF1 SPP1 TRPC6 WNT10A

Column: 13020_2020_416_MOESM1_ESM.docx-10-geneId; 13020_2020_416_MOESM1_ESM.docx-10-geneName_a
Genes (21): AREG CALD1 COL26A1 COL4A2 FHL2 FOS HOXA9 JAG2 MKI67 MYOF NFIB PCSK6 PODXL PROCR SASH1 SCRN1 SH3RF1 SPP1 TGFB1I1 TLCD4 TMEM51

Column: 13020_2020_416_MOESM1_ESM.docx-11-geneId; 13020_2020_416_MOESM1_ESM.docx-11-geneName_a
Genes (101): ABL2 AFF1 AKIRIN1 ALDOA ATG9A ATP5PB BBX BNC2 CAPNS1 CAPRIN1 CCNG1 CDK4 CDKN1B CLIC4 CMTM7 CUL3 DNASE1L1 DRAM2 E2F4 EIF3A EIF3I ELMO2 ERO1A FHIP1A FOSB FOXP2 FZD3 GALNT3 GAPVD1 GFOD1 GIT1 GP2 IGF1R IQCN IRF2BP2 IST1 JMJD1C KCNN3 LDAH LMNB2 MED13L MEF2D MTDH MUC3A MUC6 NET1 NOL4L NUMA1 NUP85 OGFRL1 PABPC1L PARP3 PEDS1-UBE2V1 PELI1 PHF20 PI4KB PIK3CG PKN2 PLEKHA6 PNP PRKRA PTCD3 PURB QKI RAD18 RHBDD1 RSL1D1 SCMH1 SEC22C SLC1A5 SLC25A46 SLC35E4 SMAD2 SNRPA ST3GAL3 SZRD1 TCF25 TGFBRAP1 TMCC3 TMED10 TMEM102 TMEM154 TMEM25 TOX3 TRMT61B TRPS1 UBA6 UBR4 UNC13A USP1 USP12 USP42 VMA21 VMP1 VPS13D WDR74 YIPF3 ZBTB41 ZEB2 ZKSCAN1 ZNF213
